Paper: PMC11840234
Gene lists read by software from the paper's tables and supplementary files (Rummagene). Names were converted to human gene symbols, whatever the organism studied; row order is not kept.

Column: mmc1.docx-1-CD_marker
Genes (5): CD4, IL10, IL13, IL17A, TBX21

Column: mmc3.xlsx-Upregulated_DEGs-148_genes
Genes (95): ABL2, C2CD4A, CANT1, CCL3, CERS6, CHMP1A, CLCN7, CNP, CRLF1, CRTC3, CYB5D1, CYBC1, CYP27B1, DCUN1D3, DDB2, DPP4, DSE, EDEM1, EEF2K, EMILIN2, ENO3, ERCC1, ESRRA, FAAP100, FAM43A, FGL2, FLOT1, FNDC3B, FSCN1, GALNT4, HDHD5, HEG1, IKZF3, IKZF4, JAK3, KTI12, LAMA2, LGALS3BP, LPIN1, LPIN2, MAP1S, METTL13, MIDEAS, MOB3C, MVP, MYZAP, NCK2, NLRC5, NOTCH1, NPHS1, OAS1, ORAI1, PALM2AKAP2, PLCD4, PRADC1, PRF1, PRKX, PRPF40B, PSMG4, PTP4A3, QTRT1, RELA, RFX5, RNF157, SFXN4, SHISA2, SLC26A11, SLC27A4, SLC35F2, SLC7A5, SLC9A5, SORD, ST7L, ST8SIA1, STAT2, STING1, SYNGAP1, TBC1D2B, TICAM2, TLCD1, TMEM107, TMEM140, TMEM229B, TMEM273, TMEM71, TNFAIP2, UFSP1, VAV1, VDR, ZBED2, ZC3H4, ZNF485, ZNF793, ZNF814, ZNRF1

Column: mmc3.xlsx-Upregulated_DEGs-1137_genes
Genes (1036): AARS1, ABCE1, ABCF1, ABCF2, ABTB2, ACACA, ACLY, ACSL4, ACTB, ACTG1, ADAM17, ADAM19, ADAR, ADGRE5, ADO, AEN, AFAP1, AFF1, AGO2, AGPAT5, AHCY, AHR, AKAP1, AKR1A1, AKT2, ALDH18A1, ALG3, ALYREF, AMD1, ANKLE2, ANKRD13B, ANKRD40, AP3M2, APOL1, APOL2, APOL6, APRT, ARAP2, ARC, ARCN1, AREG, ARF6, ARHGAP25, ARHGDIA, ARHGEF2, ARHGEF3, ARID5A, ARID5B, ARK2N, ARL5B, ARMC6, ASAP1, ASNS, ATAD3A, ATAD3B, ATF3, ATG101, ATIC, ATP13A3, ATP1A1, ATP2A2, ATP6V0A2, ATXN2L, B3GALT6, B3GNT5, B4GALT2, B4GALT5, BACH2, BAG1, BATF, BATF3, BCL2, BCL2A1, BCL2L1, BCL2L11, BCL9, BCORL1, BEND3, BHLHE40, BLTP3B, BMS1, BOP1, BPNT2, BTG2, BTLA, BUD23, BYSL, BZW1, BZW2, C17orf107, C1QBP, C8orf33, CAD, CAMK2D, CAMKK1, CAMKK2, CAPN15, CARS1, CBLB, CCDC124, CCDC47, CCDC85B, CCDC86, CCDC9, CCL20, CCL4, CCL4L2, CCND1, CCND2, CCNT1, CCNYL1, CCT2, CCT3, CCT5, CCT7, CD109, CD200, CD226, CD274, CD40LG, CD47, CD69, CD7, CD82, CD83, CD84, CDC37, CDK4, CDK6, CDKN1A, CDV3, CEBPB, CELF1, CELSR3, CENPV, CEP170B, CEP83, CFL2, CFLAR, CHAC1, CHD4, CHD7, CHERP, CHMP4B, CHST7, CHSY1, CISH, CLDN1, CLN6, CLPTM1L, CLTB, CLUH, CMPK2, CNOT12, COA4, COLGALT1, CPD, CRYBG1, CSF1, CSF2, CSNK1D, CSNK1E, CSRNP1, CSTF2, CSTF2T, CTLA4, CTPS1, CTTN, CTU2, CXCL8, CXCR5, CYCS, CYLD, CYSLTR2, CYTIP, DACT1, DAZAP1, DCAF1, DCAF4, DCTPP1, DCUN1D5, DDB1, DDIT4, DDX10, DDX18, DDX21, DDX31, DDX39A, DDX51, DDX54, DDX55, DDX56, DENND4A, DESI1, DHODH, DHX30, DHX37, DIMT1, DKC1, DNAJB11, DNAJC2, DNPEP, DOHH, DOT1L, DPH2, DTX3L, DUS1L, DUS3L, DUSP2, DUSP4, DUSP5, DUSP6, DUSP8, EBNA1BP2, ECE1, ECPAS, EFHD2, EFTUD2, EGR1, EGR2, EGR3, EGR4, EHD4, EIF2S1, EIF3A, EIF3B, EIF3C, EIF3CL, EIF4A1, EIF4A3, EIF4G1, EIF4H, EIF5A, EIF5B, EIF6, ELK1, ELL2, EMC1, EMC6, EMG1, ENO1, ENOPH1, EPOP, EPRS1, EPSTI1, ERO1A, ESYT2, ETF1, ETNK1, ETS2, ETV3, ETV6, ETV7, EVI5, EWSR1, EXOSC2, EXOSC6, EZH2, F5, FABP5, FAM184A, FAM241A, FAM53C, FARSA, FARSB, FASLG, FASN, FBL, FEM1A, FIRRM, FKBP11, FKBP4, FNBP1, FOS, FOSB, FOSL1, FOSL2, FPGS, FRMD4B, FTSJ1, FTSJ3, FUBP1, FURIN, FUS, G3BP1, GABPB1, GADD45A, GADD45B, GAR1, GART, GBP1, GBP2, GBP4, GBP5, GBP6, GCLM, GCN1, GEM, GEMIN4, GEMIN5, GFI1, GFOD1, GFOD2, GK, GLA, GLS, GLUD1, GNA15, GNAI1, GNL1, GNL2, GNL3, GNL3L, GNPDA1, GNPNAT1, GPATCH4, GPI, GPRIN3, GPSM1, GRAMD4, GRPEL1, GRWD1, GSPT1, GSR, GTPBP4, GTPBP6, H3-3B, HAPLN3, HAX1, HBEGF, HBP1, HCAR1, HEATR1, HECW2, HELZ2, HERPUD1, HIF1A, HIPK1, HIVEP2, HIVEP3, HK1, HK2, HLA-E, HM13, HMGCS1, HNRNPAB, HNRNPC, HNRNPD, HNRNPF, HNRNPU, HOMER1, HPDL, HRH2, HSP90AB1, HSP90B1, HSPA5, HSPA9, HSPBP1, HUWE1, HYOU1, IARS1, ICAM1, ICE1, ICOS, IDH3A, IER2, IER3, IER5, IFI16, IFI35, IFIT3, IFNG, IFNGR2, IFRD2, IGSF3, IKZF1, IL10, IL12RB2, IL13, IL15RA, IL17A, IL1R1, IL2, IL21, IL21R, IL22, IL23A, IL2RA, IL2RB, IL3, IL31, IL4, IL4I1, IL4R, IL5, ILF2, ILF3, IMP4, IMPDH2, INAFM2, INPP4B, INSIG1, IPO4, IPO5, IRAK1, IRF1, IRF4, IRF8, ISG20L2, ISOC2, ITK, ITPKC, JARID2, JPT2, JTB, JUNB, KARS1, KBTBD8, KCNK5, KCTD12, KDM5B, KDM6B, KDSR, KHSRP, KIAA0040, KLC2, KLF10, KLF16, KLF6, KLF9, KLHDC4, KLHL15, KLHL21, KRI1, KSR1, LAMP3, LARP1, LARP4, LARS1, LAS1L, LCP2, LDHA, LDLR, LENG9, LETM1, LIF, LINS1, LONP1, LONRF1, LRATD2, LRIG1, LRP8, LRPPRC, LRRC32, LRRC59, LRRC8B, LRRC8C, LTA, LTBP4, LTV1, LYAR, MAF, MAFF, MAFG, MAFK, MAK16, MAL, MAMLD1, MAN1A1, MAP1LC3A, MAP2K3, MAP3K14, MAP3K8, MAPK6, MAPKAPK2, MAPKAPK3, MARS2, MAST4, MAT2A, MATK, MBD3, MCL1, MCOLN2, MCRIP1, MDFIC, MDN1, METTL1, METTL2B, MFSD2A, MGA, MGAT5, MIMS1, MLLT1, MLLT6, MPZL2, MRPL12, MRPL3, MRPL4, MRPS17, MRTO4, MT-ND6, MTHFD1L, MTHFD2, MTMR1, MYBBP1A, MYC, MYO1B, NAA15, NAA20, NAA25, NAB1, NABP1, NADK, NAF1, NAMPT, NARS1, NAT10, NCBP2, NCLN, NCOA3, NCR3LG1, NCS1, NDFIP2, NEDD9, NELFE, NEMP1, NFAT5, NFATC1, NFE2L3, NFIL3, NFKB1, NFKB2, NFKBIA, NFKBIB, NFKBID, NFKBIZ, NHP2, NIFK, NINJ1, NIP7, NIPA1, NIPAL4, NLE1, NLN, NLRP6, NME1, NOB1, NOC2L, NOC3L, NOC4L, NOCT, NOL10, NOL6, NOLC1, NOM1, NOP14, NOP16, NOP2, NOP56, NOP58, NOP9, NPM1, NPM3, NR4A1, NR4A2, NR4A3, NSMAF, NSMF, NSUN2, NSUN4, NSUN6, NT5DC3, NT5E, NUCLEOLIN, NUDC, NUDT4, NUP188, NUP58, NUP62, NUP93, NUS1, NXT1, OAS3, ODC1, OGT, OSM, OTUD4, OTUD6B, P4HB, PAF1, PAICS, PAK1IP1, PANK3, PARP14, PARP9, PCED1B, PCK2, PDAP1, PDCD1, PDCD11, PDE12, PDE4B, PDF, PDIA5, PDK1, PDP2, PEA15, PELI1, PELP1, PER2, PES1, PEX5, PFAS, PFKFB3, PFKP, PGAM1, PGAM5, PGGHG, PGK1, PHB1, PHF11, PHF20L1, PHF6, PHGDH, PHLDA1, PHLDB1, PIGW, PIM2, PIM3, PINX1, PIP5K1A, PISD, PITPNB, PITRM1, PKM, PLAGL2, PLD6, PLK3, PLXNA1, PMAIP1, PMM2, PMPCA, PNO1, PNPT1, POFUT1, POLD2, POLR1A, POLR1B, POLR1C, POLR1E, POLR1G, POLR3A, POLR3D, POLR3E, POLR3H, POU2AF1, PPA1, PPAN, PPARGC1B, PPAT, PPIF, PPP1R10, PPP1R14B, PPP1R15A, PPP1R15B, PPP1R3B, PPP1R9B, PPRC1, PPTC7, PRDM1, PRDX1, PRG4, PRKCD, PRMT1, PRMT2IP, PRMT5, PRNP, PRPF19, PRPS2, PRR5, PRRC2A, PSAT1, PSMB6, PSMB8, PSMD13, PSME3, PTBP1, PTGER2, PTGER4, PTPN1, PTPN6, PTPRE, PUF60, PUM3, PURB, PUS1, PUS7, PWP2, PYCR1, QSOX2, QTRT2, RAB11FIP1, RAB19, RAB21, RAB8B, RAN, RANBP1, RAPGEF6, RAPH1, RASGEF1B, RASGRP3, RASSF1, RASSF5, RAVER1, RBBP8, RBM12, RBM17, RBM19, RBM3, RBM8A, RCC1, RCC2, RCL1, RCN1, REL, RELB, RELT, REXO1, RFESD, RGS1, RGS16, RHOBTB3, RIOK1, RIOX2, RNF126, RNF145, RNF19A, RNH1, RNPS1, RORC, RPF2, RPIA, RPP25, RPUSD4, RRP1, RRP12, RRP15, RRP1B, RRP9, RRS1, RSAD2, RUNX1, RUVBL2, RYBP, SACS, SAMD4A, SAMD9L, SAT1, SATB1, SBNO2, SCAF4, SCAMP3, SCO2, SDC4, SDCBP, SDF4, SEC16A, SEC61A1, SECTM1, SEH1L, SELENOI, SEMA7A, SENP3, SERBP1, SERPINB9, SERTAD1, SESN2, SET, SFMBT2, SFPQ, SFXN1, SGK1, SGPL1, SGPP2, SH2B3, SH2D2A, SH3BP2, SHF, SHMT2, SIAH2, SIGMAR1, SINHCAF, SIPA1L2, SLA, SLAMF1, SLAMF7, SLC11A2, SLC16A1, SLC19A1, SLC1A5, SLC25A22, SLC25A32, SLC25A44, SLC2A3, SLC35E4, SLC37A3, SLC38A5, SLC39A14, SLC39A8, SLC3A2, SLC43A3, SLC6A9, SLC7A1, SLC7A11, SLC9A8, SLC9B2, SLX9, SMG1, SMG5, SMYD5, SNAPC4, SNRNP70, SNRPB, SNRPD1, SNRPF, SNUPN, SNX10, SNX33, SNX8, SNX9, SOCS1, SOCS2, SOCS3, SOD2, SPAG1, SPAG5, SPAG9, SPEN, SPPL2A, SPRY1, SPRYD4, SPTBN4, SPTY2D1, SREBF1, SREBF2, SRF, SRM, SRPRA, SRPRB, SRRT, SRSF1, SRSF2, SRSF6, SSBP4, SSRP1, ST8SIA4, STAMBPL1, STARD4, STARD7, STAT1, STAT3, STAT4, STAT5A, STAT5B, STIP1, STK17B, STOM, STRIP2, STX11, SURF6, SUSD6, SYNCRIP, SYNGR2, SYNJ2, TAF4B, TAF9, TAGAP, TAMALIN, TAP1, TAP2, TAPBP, TARS1, TASOR2, TATDN2, TBKBP1, TBL3, TBX21, TCOF1, TET3, TFAP4, TFRC, TGIF1, THAP2, THOC6, TIAM1, TIAM2, TICAM1, TIFA, TIMM13, TIMM23, TIMM23B, TIMM44, TIMM50, TIMM8A, TKT, TLNRD1, TM9SF3, TMED9, TMEM147, TMEM185B, TMEM201, TMEM259, TMEM63B, TMEM64, TMEM88, TNF, TNFRSF10B, TNFRSF18, TNFRSF1B, TNFRSF4, TNFRSF9, TNFSF14, TNFSF8, TNFSF9, TNIP2, TNIP3, TNPO2, TOMM22, TOMM40, TOMM5, TOP1, TP53BP2, TRAF1, TRAF2, TRAF3, TRAF4, TRAFD1, TRAP1, TREML2, TRIB1, TRIB3, TRIM21, TRIM22, TRIM25, TRIM28, TRIM69, TRMT1, TRMT2A, TRMT44, TRMT61A, TRNT1, TRUB2, TSC22D2, TSLIG3A, TSR1, TTF2, TTLL12, TUBA1C, TUBB4B, TWNK, TXLNA, TXN, TXNDC5, TXNRD1, TYMP, U2AF2, UBA1, UBALD2, UBE2G2, UBE2L6, UBE2N, UBE2S, UBE3C, UBR1, UCK2, UFM1, UPF1, UQCC4, URB1, URB2, USP12, USP14, USP36, UTP11, UTP15, UTP20, UTP3, UTP4, VARS1, VDAC1, VEGFA, VMP1, VSIR, WARS1, WDR12, WDR18, WDR3, WDR36, WDR4, WDR43, WDR46, WDR5, WDR77, WIZ, XBP1, XIRP1, XPO5, YARS1, YBX1, YBX3, YES1, YIF1A, YRDC, YWHAG, YWHAQ, ZBTB32, ZC3H12A, ZC3H7B, ZDHHC9, ZEB2, ZFC3H1, ZFP36, ZNF121, ZNF202, ZNF239, ZNF263, ZNF267, ZNF331, ZNF460, ZNF587B, ZNF593, ZNF598, ZNF783, ZNF787, ZNFX1, ZNRF3

Column: mmc3.xlsx-Upregulated_DEGs-727_genes
Genes (657): AARSD1, AATF, ABT1, ACAN, ACOT7, ACSL1, ACSL5, ACTR3, ADM2, ADNP2, ADPGK, ADRM1, AEBP1, AFG3L2, AGFG1, AGK, AGPAT3, AGPS, AGRN, AHSA1, AIMP2, AIRIM, AK2, AK6, AKAP8, ALDOA, ALOX5, AMIGO2, AMMECR1L, ANKRD17, ANKRD37, AP4B1, ARF1, ARF4, ARFGAP3, ARHGEF10, ARL8B, ARMC5, ARPC5L, ASTL, ATF1, ATF4, ATF5, ATF6, ATL3, ATP13A1, ATP1B1, ATP1B3, ATP5F1B, AURKAIP1, B4GALT1, B4GALT4, BACH1, BAIAP2, BAZ1A, BCAT1, BCCIP, BRD9, BRIX1, BTAF1, BTG3, C10orf105, C17orf58, C1orf159, C1orf216, CAGE1, CALU, CAPRIN1, CAPZA1, CCDC71L, CCNH, CCNI2, CCNL1, CCR4, CCT4, CCT6A, CCT8, CD2, CD44, CD53, CD63, CD81, CDC42EP3, CDCA4, CDK12, CEBPZ, CEMIP2, CENPX, CGAS, CHAC2, CHCHD2, CHD1, CHD1L, CHID1, CHORDC1, CHRAC1, CIAO2B, CIAPIN1, CIMAP1B, CISD3, CLIC1, CLN8, CLPTM1, CLTC, CNKSR1, CNKSR2, CNTNAP5, COPRS, COTL1, CREM, CRIM1, CRY1, CSNK2A1, CTNNA1, CUL4A, CWC25, CXCL3, CXCL9, CXCR3, CYC1, DCAF13, DDX19A, DDX24, DDX27, DDX28, DDX3X, DDX41, DDX47, DDX49, DGAT2, DHX15, DHX33, DHX34, DHX36, DHX9, DIS3, DNAJA1, DNAJA2, DNAJA3, DNAJC11, DNAJC3, DNTTIP2, DOCK10, DR1, DUSP22, DVL1, DYNLT2, E2F4, E2F6, EAF1, EEF1AKMT2, EIF1, EIF2A, EIF2S2, EIF3D, EIF3G, EIF3I, EIF3J, EIF4E, EIF4EBP1, EIF5, ELAC2, ELL, ELMO1, ELOA, EMD, EML5, ENOSF1, ENSA, ERN1, ERRFI1, ESF1, EXOSC5, EZR, FAM174C, FAM177A1, FAM91A1, FAS, FASTKD2, FASTKD4, FBXO11, FBXO31, FBXO6, FDX1, FERMT3, FGFRL1, FIP1L1, FJX1, FNDC3A, FOXK2, FUNDC2, FYN, G3BP2, GADD45GIP1, GAK, GAN, GAPDH, GATC, GCH1, GCK, GFM1, GFUS, GGA1, GHITM, GIT1, GLRX3, GLUL, GNA13, GOLGA3, GOT1, GPD2, GPR107, GPR171, GPRIN1, GPT2, GTF2H3, GUK1, GZMB, H2AX, HAUS7, HDAC2, HELB, HIC1, HILPDA, HLA-DQB1, HMGA1, HMGCR, HMGXB3, HNRNPA0, HNRNPA1, HNRNPA2B1, HNRNPA3, HNRNPDL, HNRNPH1, HNRNPH3, HNRNPK, HNRNPM, HNRNPR, HPRT1, HSF1, HSP90AA1, HSPA4, HSPA8, HSPD1, HSPH1, HYAL2, IBA57, ID2, IFIH1, IGSF9B, IL17F, IL18R1, IMMT, IMP3, IMPDH1, INO80, INO80B, INTS11, INTS6, IPMK, IPO7, IRF7, IRF9, ISM1, ISY1, ITPR1, JAK2, KAT2A, KCND1, KCNG3, KCNH4, KDELR2, KIF1A, KIF3B, KLHL8, KPNA2, KPNA4, KPNA6, KPNB1, L3MBTL2, LAG3, LAP3, LARP1B, LCP1, LIN7C, LMNB2, LONRF3, LRRC24, LRRFIP1, LRWD1, LTAP1, LY6E, MACF1, MAGOH, MAP4K4, MAPK1IP1L, MAPKAPK5, MAPRE1, MAPRE2, MCMBP, ME2, MED1, METAP2, METTL2A, MFN2, MFSD11, MIEF1, MIER2, MIF, MIOS, MOGS, MPZL3, MRPL17, MRPS2, MRPS25, MRPS7, MSTO1, MT2A, MTF1, MTFP1, MTG1, MTPAP, MTREX, MTRR, MYDGF, MYH9, N4BP2, NAA50, NANS, NAT9, NCAPH2, NCOA5, NCOA7, NDC1, NDFIP1, NDUFAF4, NDUFAF8, NELFCD, NETO2, NEU1, NEURL1, NFE2L2, NFIX, NFKBIE, NFYA, NGDN, NICN1, NIN, NKPD1, NKRF, NLRP3, NMD3, NME2, NOAZFP, NOL11, NOL7, NOL8, NOL9, NOMO1, NONO, NOPCHAP1, NPIPB11, NPIPB4, NPIPB5, NRARP, NRIP1, NTNG2, NUDCD1, NUFIP1, NUP153, NUP205, NUP35, NUP88, NUP98, NUTF2, ODF2, OSBPL3, OTUD7B, OXSR1, PA2G4, PABPC4, PABPN1, PAK1, PALD1, PAM, PANX1, PARK7, PBRM1, PCGF5, PDGFA, PDHA1, PDIA3, PDIA6, PEAK1, PEDS1-UBE2V1, PELO, PER3, PEX26, PFDN2, PFKFB2, PFN1, PGAP1, PHF5A, PIM1, PITPNA, PKIA, PLEKHB2, PLSCR1, PNP, POGK, POLDIP2, POLR1F, POLR2D, POLR2E, POLR2F, POM121, POP1, PPIA, PPP1R11, PPP1R16B, PPP2R2A, PPP4R2, PPP5C, PRCC, PRDM15, PRELID1, PRELID3B, PRKDC, PRPF4, PRPS1, PRR7, PSMA3, PSMB2, PSMB3, PSMC3, PSMC4, PSMD1, PSMD11, PSMD14, PSMD2, PSMD3, PSMD8, PSME2, PSMG1, PTMA, PTP4A1, PTPN11, PTPN22, PTRH2, PUM1, PWP1, RABGGTB, RAD1, RAD23A, RAD23B, RAI2, RALGAPA1, RANGAP1, RBM28, RBM4, RBMX, RBMXL1, REXO4, RHBDF2, RHEB, RHOG, RHOH, RILPL2, RIOK2, RIPK2, RMDN3, RPL7L1, RPN1, RRAS2, RRP7A, RSL1D1, RSL24D1, RUVBL1, S1PR2, SAMD4B, SAMSN1, SAR1A, SAYSD1, SCD, SDF2L1, SEC23B, SEC24A, SEC31A, SELENOK, SELENOS, SERPINE2, SETD1A, SETD7, SF1, SF3A3, SF3B3, SF3B4, SF3B6, SHB, SLC16A3, SLC20A1, SLC25A19, SLC25A33, SLC25A39, SLC25A5, SLC25A6, SLC27A2, SLC29A1, SLC30A7, SLC35A4, SLC39A1, SLC39A6, SLC5A6, SLC7A6, SLCO4A1, SLFN13, SMARCA4, SMIM15, SMS, SMTN, SMU1, SNAPC1, SNRPA1, SNU13, SNX5, SOCS4, SON, SP140, SPHK1, SRFBP1, SRGN, SRP19, SRRM2, SRSF10, SRSF7, SRSF9, SRXN1, STAP2, STAT6, STK26, STK4, STOML2, STRAP, STRN4, STT3A, STX4, SUPT5H, SUPT6H, SURF4, SYMPK, SYTL3, SZRD1, TAF1D, TBC1D24, TCERG1, TCP1, TDG, TESC, TET2, TFAM, TFB2M, TGM1, TGS1, THAP4, THOC1, TIMM10, TIMM17A, TMEM106A, TMEM120B, TMEM268, TMEM33, TMX2, TNFAIP3, TNFAIP8, TNFRSF10A, TNFRSF21, TNPO1, TOMM34, TOP1MT, TOR1AIP1, TP53INP2, TPI1, TPM4, TRA2B, TRAK1, TRIP10, TRMT6, TSPAN5, TSPYL2, TTBK1, TTC4, TTLL4, TUBE1, TUFM, TXLNG, UBA2, UBAP2, UBAP2L, UBE2D3, UBE2J2, UBE2W, UBQLN4, UBR4, UMPS, USP10, USP15, USP31, USP37, USP53, USP7, UTP14A, UTP18, UTP6, VARS2, VASP, VCP, VDAC2, VMA21, VPS36, VPS37B, WARS2, WDR1, WDR74, WDR75, WDR89, WNK1, XPOT, XRCC5, XRCC6, XRN2, YDJC, YTHDF1, YWHAE, ZBTB10, ZBTB11, ZBTB21, ZC3H15, ZC3H18, ZDBF2, ZDHHC5, ZFP91, ZHX1, ZMPSTE24, ZMYND19, ZNF165, ZNF296, ZNF410, ZNF57, ZNF583, ZNF749, ZNF770, ZNG1F, ZNHIT2, ZNHIT6, ZNRD2, ZPR1, ZSWIM6

Column: mmc3.xlsx-Downregulated_DEGs-436_genes
Genes (393): ABCA7, ABHD14A, ABI2, ACADSB, ACADVL, ACSF2, ADAMTS10, ADD1, ADPRM, AGAP2, AGAP3, AGO1, AGO4, AHCYL2, AHDC1, AIDA, AKR1C3, AKR7A2, ALDH3A2, AMACR, ANKHD1-EIF4EBP3, ANKRD13A, ANKRD39, AP2A1, APAF1, APOBR, ARAP3, ARHGAP15, ARHGEF11, ARHGEF18, ARHGEF6, ARL2BP, ARNT, ARPC1B, ARRB1, ASAH1, ASF1B, ATG14, ATG9B, ATP8B2, B3GALT2, BMP2K, BORCS6, BTBD2, CAMK2G, CAPN1, CAPN7, CARD11, CARD19, CASP2, CBL, CBX4, CBX7, CC2D1A, CCDC28A, CCDC88C, CCDC92, CD37, CD4, CD46, CD79B, CDS2, CDYL2, CEP19, CEP63, CEP97, CHI3L2, CHKB, CITED2, CLN3, CLSTN1, CNPPD1, COG4, COG6, COQ8A, COQ8B, COQ9, CPT2, CRTC2, CSGALNACT1, CTC1, CXorf38, CYB561D1, CYFIP2, CYTH2, DBT, DCAF8, DCHS1, DCK, DCUN1D2, DENND4C, DEPDC7, DGCR2, DGKZ, DHFR2, DHRS13, DNM2, DOCK9, DPP8, DPY19L4, DPYSL2, DSC1, DUSP11, ENKD1, EPHA1, ERP29, EXOC1, EZH1, FAM110A, FAM117A, FAM161A, FAM168A, FAM199X, FAM219B, FBXL14, FBXO7, FBXO8, FBXO9, FGD3, FHOD1, FLI1, FLT3LG, GAMT, GBA1, GIMAP8, GIPC1, GLIPR2, GNB2, GOLM2, GPC2, GPR132, GPRASP1, GPX7, GRAP2, GRK5, GYS1, H2AC14, H2AC17, H2AC7, H2BC3, H2BC5, H4C5, HACD2, HDAC7, HPS3, IFFO1, IGFBP4, IGFLR1, IKBKE, IL9R, INCENP, INO80E, INPP5B, IPCEF1, ISY1-RAB43, ITGB2, ITIH4, JADE2, JAK1, KCNN4, KCTD7, KIAA0586, KIAA1671, KIF22, KIF3C, KLF12, KLHDC3, KLHL25, KLHL36, KLHL7, KRABD2, KRCC1, KRT73, LAIR1, LANCL1, LBH, LIG1, LIN37, LIX1L, LRCH3, LRCH4, LRP10, LTB, LZTS3, MAGEE1, MAGEF1, MAN1B1, MAN1C1, MARCHF3, MARCHF8, MAST3, MATR3, MCM5, MEGF6, MEI1, MEN1, METTL22, MGAT4B, MLYCD, MMP28, MOB3A, MPRIP, MSH2, MTIF3, MTSS1, NAA16, NATD1, NCAPH, NDRG2, NDUFS2, NEK4, NPTXR, NQO2, NRROS, NTAN1, NUP210, PAG1, PAIP2B, PANK2, PARVG, PATJ, PCM1, PCNX2, PCYOX1L, PFKL, PHF2, PHKG2, PIK3CD, PIK3R2, PIP4K2B, PITPNM1, PLAAT4, PLCD1, PLCL2, PLD3, PLEKHA5, PLEKHG3, PNMA1, PNPLA6, PNRC1, POFUT4, POLR3GL, POMT1, PPARD, PPM1B, PPP1R13B, PPP1R3E, PTCH1, PTGR3, PTK2B, PTPN18, PTPN4, PURA, PVRIG, PYM1, RAB11B, RAB24, RAB37, RAC1, RALBP1, RANBP10, RAP2A, RARG, RBBP9, RECQL, RETREG3, RFLNB, RFX1, RHOF, RMDN1, RMI1, RNF168, RNF187, RNF24, RNF8, RNPEPL1, RPS27, RPS27L, RPS6KA1, SALL2, SARM1, SCML1, SELENON, SEPTIN1, SFI1, SH3BP5L, SH3GLB2, SIAH3, SLC16A7, SLC25A42, SLC35E2B, SLC44A2, SLC8B1, SMARCA2, SMARCAL1, SMYD4, SNN, SNRNP48, SNX15, SNX20, SORBS3, SPATA13, SPG11, SPICE1, SPSB3, ST3GAL1, ST3GAL2, ST6GAL1, STIM1, STYX, SUFU, SYNJ1, SYTL1, TAB1, TACC3, TADA2B, TAF4, TAF6, TBC1D17, TBCC, TDRD3, THEM6, THEMIS, TIMP1, TIRAP, TMC6, TMC8, TMEM219, TMEM263, TMEM94, TMIGD2, TMX4, TP53RK, TPCN1, TPGS2, TPPP, TRAM2, TRERF1, TRIM68, TTC31, TTC7A, UBASH3A, UBE2D4, UBE2H, UBE4B, UBR7, UNC119B, UNC13D, UNC45A, UPF3A, USF1, USP28, USP35, VAMP1, VAT1, VMAC, VNN2, VPS8, VSIG1, WASF2, WASHC2A, WBP1L, WDR53, ZBED6, ZBTB4, ZCCHC14, ZDHHC12, ZFAND2B, ZFP64, ZFYVE1, ZKSCAN4, ZMYM3, ZMYND8, ZNF138, ZNF219, ZNF280D, ZNF319, ZNF33B, ZNF362, ZNF439, ZNF441, ZNF514, ZNF615, ZNF66, ZNF671, ZNF687, ZNF699, ZNF775, ZNF865, ZNRF2, ZSWIM5, ZSWIM8, ZYG11B

Column: mmc3.xlsx-Downregulated_DEGs-692_genes
Genes (664): AAK1, ABCD4, ABCG1, ABLIM1, ABR, ABRAXAS1, ABTB1, ACACB, ACAP2, ACTN1, ADA, ADAM10, ADCY7, ADD3, ADH5, ADI1, AIP, AKAP9, AKNA, AKTIP, AMIGO1, AMPD3, ANKH, ANKRD13D, ANKRD55, ANKZF1, ANXA11, ANXA6, AP1M1, AP5M1, APBB1, APPL2, AQP3, ARAP1, ARHGAP12, ARHGAP19, ARHGAP21, ARHGAP30, ARHGAP35, ARHGAP45, ARHGDIB, ARHGEF1, ARHGEF7, ARID4A, ARL4C, ARPC5, ARRB2, ARRDC2, ARRDC3, ASB8, ATAD2, ATG2A, ATG9A, ATM, ATOSA, ATP11B, ATP2A3, ATP5IF1, ATP6V0E2, ATXN7L1, AUTS2, B3GALT4, BBS2, BCAS4, BCL9L, BICRAL, BIN1, BIN2, BIRC2, BLTP1, BMAL1, BNIP3L, BPGM, BPTF, BRD3, BTN2A1, BTN3A1, BTN3A2, BTN3A3, C12orf57, C16orf54, C1orf162, C2orf68, CAB39, CACYBP, CALCOCO1, CALHM2, CALM1, CAMK4, CARD8, CASP8AP2, CASTOR2, CBFA2T2, CCDC186, CCDC66, CCDC69, CCM2, CCNDBP1, CCNG1, CCNG2, CCPG1, CCR7, CD247, CD27, CD28, CD3D, CD3E, CD3G, CD5, CD52, CD6, CDC25B, CDC42SE1, CDK13, CDK5R1, CDK5RAP2, CDKN1B, CDKN2AIP, CDR2, CENPC, CEP120, CEP250, CEP290, CEP68, CERK, CHD6, CHIC2, CHMP7, CIRSR, CLIC5, CLK4, CNIH4, CNN2, CNNM3, CNOT6L, CNPY4, CNTRL, COG1, CORO1A, CORO2A, COX4I1, CREBL2, CREBZF, CRLF3, CRNKL1, CRTAP, CTCF, CTDSP1, CTDSP2, CTSB, CTSD, CTSL, CUL4B, CXCR4, CYTH4, DAGLB, DBP, DCAF5, DDI2, DEF6, DENND11, DGKA, DOCK11, DPEP2, DSTYK, DUSP16, DYRK1B, ECH1, ECI2, EDAR, EDEM3, EEIG1, EHD1, EHMT2, EMB, EML4, EPB41, EPHA4, EPHB6, EPPK1, ERBIN, ERLEC1, ESYT1, ETS1, EVL, F2R, FAM217B, FAM53B, FAM78A, FAM8A1, FBXL16, FBXL20, FBXL3, FBXO3, FBXO32, FCMR, FLOT2, FMNL1, FOXO4, FRAT1, FXYD5, FYB1, GABARAP, GABARAPL1, GABARAPL2, GAL3ST4, GALM, GARRE1, GATAD2B, GCC2, GCNT4, GIMAP1, GIMAP2, GIMAP4, GIMAP5, GIMAP6, GIMAP7, GIT2, GLG1, GMFG, GNAI2, GNPTAB, GOLPH3L, GPA33, GPATCH11, GPSM3, GPX1, GPX4, GRAMD1A, GRAP, GRK2, GRK6, GTF2IRD1, H1-2, H1-3, H1-4, H2AC20, H2AC6, H2AC8, H2AZ2, H4C3, HARS2, HDAC5, HDGFL2, HEATR5B, HEBP2, HERPUD2, HIP1R, HMGB1, HMGN2, HNRNPUL1, HPCAL4, HSD17B11, HSD17B4, HVCN1, ID3, IDS, IK, IL16, IL17RA, IL7R, ING4, INPP4A, INPP5D, INTS8, IQGAP1, IQSEC1, IRAG2, IRS2, ITGA5, ITGAL, ITGB7, ITM2A, ITM2B, ITPKB, KAT6B, KDM3A, KDM7A, KIAA0319L, KIF2A, KLF13, KLF2, KLF3, KLF7, KLHL22, KLHL24, LAPTM5, LASP1, LAT, LCK, LDB1, LDLRAD4, LDLRAP1, LEF1, LEPROTL1, LFNG, LIMD2, LIMS1, LIN54, LITAF, LMBR1L, LRRC2, LRRC37B, LRRC8A, LRRC8D, LRRN3, LSM14A, LSP1, LSR, LY9, MAGED2, MAP3K1, MAP3K3, MAP4K2, MAPK14, MARF1, MBP, MCM7, MCUB, MECP2, MEF2D, MFNG, MGAT4A, MGST3, MIA3, MIMS2, MLLT10, MLLT3, MORC3, MPP7, MRFAP1L1, MRTFA, MRTFB, MSL1, MTERF4, MTMR3, MTURN, MXD4, MXI1, MYL12A, MYL12B, MYO18A, MYO1F, N4BP1, NBR1, NCAPD2, NCKAP1L, NDE1, NDRG3, NDUFS5, NEK7, NET1, NKD1, NLRC3, NLRP1, NMT2, NOG, NOL4L, NOSIP, NPAT, NR3C1, NRBP1, NSD1, NUAK2, NUB1, NUMA1, OCIAD2, OGA, OLFM2, OPTN, ORAI2, OSBPL2, OSBPL8, OSER1, OST4, OTULINL, OXNAD1, P2RY10, P2RY8, PACS1, PAFAH2, PAIP2, PAQR8, PARP4, PASK, PBXIP1, PCMTD2, PCNT, PCYOX1, PDCD4, PDE3B, PDE4D, PDE4DIP, PDK2, PGPEP1, PHF12, PHF21A, PHF23, PHF3, PHIP, PIAS1, PIK3CA, PIK3IP1, PIK3R5, PINK1, PITPNC1, PJA2, PLAC8, PLCG1, PLEKHO1, PMEPA1, PPP1CA, PPP1R2, PPP1R7, PPP2R5A, PPP2R5C, PPP2R5D, PRKACA, PRKACB, PRKCSH, PRORP, PRR12, PSD4, PSIP1, PSTPIP1, PTP4A2, PTPRCAP, PTPRJ, PTTG1IP, PYGO2, PYHIN1, RAB33A, RAB5B, RABAC1, RABGAP1L, RAP2B, RASGRP2, RBL2, RBM38, RBSN, RCAN3, RCSD1, RESF1, REST, RETREG1, RETREG2, RFFL, RFTN1, RGS10, RGS14, RHBDD2, RICTOR, RIN3, RIPOR2, RNASEL, RNASET2, RNF166, RNF44, RPL11, RPL13A, RPL19, RPL31, RPLP2, RPRD2, RPS11, RPS12, RPS14, RPS15A, RPS18, RPS20, RPS21, RPS25, RPS4X, RPS6, RSBN1L, RSRP1, RTL10, RUBCN, S100A10, S100A6, S1PR4, SAMD1, SAMD9, SAP130, SARAF, SASH3, SBK1, SCML4, SDCCAG8, SEC22C, SEC62, SECISBP2L, SELPLG, SEMA4C, SENP7, SEPTIN6, SEPTIN7, SEPTIN9, SERINC1, SESN1, SESN3, SETD1B, SFXN3, SGTB, SH2D3C, SH3BGRL, SHISA5, SIK2, SIPA1, SIT1, SKA2, SLA2, SLC5A3, SMAD3, SMAD7, SMARCE1, SMC2, SMC4, SMPD1, SNAI3, SNPH, SNRK, SORL1, SPN, SPOCK2, SPON1, SPTAN1, SPTBN1, SSBP3, SSH1, SSH2, ST6GALNAC6, STAM, STK10, STK17A, STK38, STMN1, STMN3, STRN, SUN2, SUSD3, SYF2, SYNE1, SYNRG, SYTL2, TAOK1, TAOK3, TBC1D10A, TBC1D10C, TC2N, TCF7, TCP11L2, TECPR1, THEM4, THEMIS2, THRA, THYN1, TIA1, TIPE1, TIPE2, TLE4, TLE5, TLK1, TMC6, TMEM123, TMEM154, TMEM204, TMEM245, TMEM59, TMEM63A, TMOD2, TMSB4X, TNFRSF1A, TNRC6B, TNRC6C, TOB1, TOM1L2, TOP2B, TPP1, TPRG1L, TRAF3IP3, TRANK1, TRAT1, TRIM14, TRIM33, TRIM4, TRIM8, TRIOBP, TRIP11, TSC22D3, TSC22D4, TSHZ1, TSPAN14, TSPAN2, TTC13, TTC3, TTC9, TUBA1A, TUT4, TXNIP, UBN2, UBR2, UBTF, UCP2, UFL1, UQCRB, USF2, USP3, UTRN, VEZF1, VIPR1, VMA22, VPS26B, WAS, WASHC4, WDTC1, WIPF1, WIPI2, XPC, YIPF5, YPEL2, YPEL3, YPEL4, YPEL5, ZBED11, ZBTB1, ZBTB14, ZBTB18, ZBTB2, ZBTB25, ZBTB38, ZBTB7B, ZC3H7A, ZCCHC17, ZDHHC20, ZEB1, ZER1, ZFP36L2, ZFP90, ZNF106, ZNF107, ZNF148, ZNF184, ZNF276, ZNF292, ZNF318, ZNF33A, ZNF43, ZNF44, ZNF445, ZNF510, ZNF563, ZNF592, ZNF605, ZNF652, ZNF737, ZNF740, ZNF75D, ZNF766, ZNF792, ZNF831, ZNF862, ZNF91, ZSCAN26

Column: mmc3.xlsx-Downregulated_DEGs-445_genes
Genes (422): ABCC5, ABHD14B, ABI1, ABTB3, AIFM1, AK1, AKT3, ALAD, ALDH5A1, ALDH9A1, AMFR, ANKRD12, ANKRD26, ANKRD36, ANKRD36C, APC, ARL6IP1, ARMC1, ARMC7, ASNSD1, ATF7IP, ATP5F1A, ATP5F1D, ATP5MG, ATP6V1G1, ATRX, ATXN7, BORCS5, BRAP, BRD7, BRWD1, C19orf53, CALCOCO2, CAMLG, CAMSAP2, CASD1, CASTOR1, CAT, CCDC107, CCDC25, CCNI, CD55, CD96, CDC27, CEP128, CEP152, CEP192, CEP295, CEP350, CEP57, CEP95, CFAP36, CGGBP1, CHMP1B, CHMP3, CHURC1, CKAP2, CLASP1, CLK1, CLPX, CMIP, CMPK1, CNOT7, COMMD3, COPB1, CORO1B, CRBN, CREBRF, CTDSPL2, CTR9, CWC15, CYB5R4, CYBA, DAAM1, DAZAP2, DCP1B, DDX17, DGCR6L, DMTF1, DNAJC13, DUSP10, EAPP, EEF1B2, EEF1G, EFL1, EID1, EIF3F, EIF3H, ELF2, EMP3, EMSY, EP300, EPC1, ERCC6, EVI2B, FAM32A, FASTKD5, FBXL5, FBXO25, FBXW2, FHIP2A, FKBP8, FXR1, FYTTD1, GALNT1, GDE1, GLCCI1, GLCE, GLIPR1, GNAS, GNB5, GOLGA7, GOLGB1, GPR146, GSTZ1, GTF3A, GXYLT1, H1-5, H2BC9, H3-3A, H3C4, HADHA, HDAC1, HECTD1, HELZ, HIPK3, HMBOX1, HMGB2, HTATSF1, HYI, IARS2, IFNAR2, IFT54, IGBP1, IQGAP2, ISCU, ISY1, ITGB1, ITPR2, JMY, KAT14, KAT7, KCTD20, KDM5A, KIZ, KMT2A, LAMTOR4, LARP7, LBR, LDHB, LENG1, LEPROT, LGALS8, LIN9, LIPA, LNX2, LZTFL1, MACO1, MAGEH1, MAN1A2, MAP3K2, MAPK3, MBD4, MDH1, MED21, MEGF9, METTL9, MPHOSPH8, MRPS6, MSL2, MT-CO1, MT-CO3, MT-ND1, MT-ND2, MT-ND3, MT-ND4, MT-ND4L, MTMR10, MXD1, MYL6, NBPF11, NCOA1, NCOA6, NCOR2, NDUFB10, NEMF, NF1, NFATC3, NICN1, NIPAL3, NIPBL, NMRK1, NR1D2, NR2C1, NSF, NSMCE3, NUCKS1, OASL, OAZ1, OSBPL11, OSBPL7, OXA1L, PAN3, PDHB, PDIK1L, PERP, PFDN5, PHACTR2, PHACTR4, PHC3, PHF20, PIGX, PIK3CG, PIK3R1, PIP4P2, PLEKHA2, PLEKHF1, PLP2, PLXND1, PNISR, PNKD, POLD4, POLR2I, POLR2M, PPIL4, PPP1CB, PPP1R12A, PPWD1, PRDX5, PRKAR1A, PRKCI, PRPSAP1, PRUNE1, PSAP, PTEN, PTPRA, PTPRC, PTPRK, PWWP2A, PXN, PYURF, QSER1, R3HDM1, RAB29, RACK1, RALGDS, RB1CC1, RBL1, RCN2, RCOR3, RFX7, RGCC, RHOT1, RNF103, RNF38, ROCK1, RPA1, RPL12, RPL17, RPL18, RPL18A, RPL21, RPL22, RPL23, RPL23A, RPL27, RPL28, RPL29, RPL3, RPL30, RPL32, RPL35, RPL35A, RPL36, RPL36A, RPL37, RPL41, RPL5, RPL6, RPL7, RPL7A, RPLP1, RPS10, RPS13, RPS15, RPS16, RPS19, RPS27A, RPS28, RPS3, RPS5, RPS6KA2, RPS8, RPSA, RSBN1, RSF1, RSRC2, S100A11, S100PBP, SAMD3, SAXO4, SCAF11, SCAI, SCAMP1, SCARB2, SDHA, SERINC3, SETD2, SF3B1, SH3BGRL3, SH3TC1, SKAP1, SLC30A9, SLC35E1, SLC66A3, SLC6A6, SLC9A6, SLFN5, SLMAP, SLU7, SMARCC2, SMC3, SMURF2, SNAP29, SNED1, SNRNP35, SNX2, SNX3, SPOP, SRP14, SRP9, SRPK2, SRSF11, SSR2, ST13, STAG1, STAG2, STMP1, SYPL1, TARS3, TAX1BP1, TBC1D2, TBL1X, TCEA1, TCEAL8, TDP2, TECR, TENT4B, TES, TGFA, TGFBR2, TGFBR3, TGOLN2, THUMPD1, TIAL1, TLR5, TMED10, TMEM135, TMEM41B, TMEM9, TMSB10, TOMM7, TOPORS, TPP2, TPT1, TRAK2, TRAPPC1, TRAPPC11, TRAPPC5, TRMT1L, TSNAX, TTC1, UBA52, UBB, UBE2J1, UBL3, UBOX5, UBXN7, UFC1, USP1, USP33, USP47, VAMP2, VAMP8, VIPAS39, VPS11, VPS33A, WBP1, WDR26, WNT7A, WWP1, XPNPEP3, YWHAB, ZBTB41, ZC3H13, ZC3H6, ZFAND6, ZFR, ZMYND11, ZNF14, ZNF160, ZNF226, ZNF227, ZNF302, ZNF350, ZNF382, ZNF395, ZNF430, ZNF564, ZNF611, ZNF627, ZNF675, ZNF701, ZNF709, ZNF713, ZNF776, ZNF791, ZNF821, ZNF83, ZNF836, ZNF845, ZW10
